Paper: PMC9455614
Gene lists read by software from the paper's tables and supplementary files (Rummagene). Names were converted to human gene symbols, whatever the organism studied; row order is not kept.

Column: foods-11-02669.nxml--Formulations
Caption: 7:3 were used, thus giving a total of 15 different formulations, as shown in **Table 1**  Formulation of noodles with the variation of seaweed powder contentWF: PS (Ratio)C (Control)F1F2F3F4F5F6F7F8F9F10F11F12F13F14F15
Genes (10): F3, F12, F10, F2, F9, F7, F11, F8, F5, ATP5PF
